Source: Rummagene, which extracts columns of genes from supplementary tables. Genes are given as human symbols even where the study used another organism, and not in the table's order.

Genes (8): AIF1, BCL11A, GPANK1, ITGB2, KRAS, SMARCA2, SYK, UGT1A8
Column: v1.xml-Table_1-Gene

Genes (13): AIF1, BCL11A, CD8B, CXCL10, CXCL9, GPANK1, ITGB2, KRAS, MSH5, NFATC3, NOS1, SYK, UGT1A8
Column: v1.xml-Table_2-Gene

Genes (12): AIF1, BCL11A, CXCL10, CXCL9, GPANK1, ITGB2, KRAS, MSH5, NFATC3, NOS1, SYK, UGT1A8
Column: v1.xml-Table_3-Gene

Paper: PMC3817834
